Source: Rummagene, which extracts columns of genes from supplementary tables. Genes are given as human symbols even where the study used another organism, and not in the table's order.

Genes (7): KCNH1, TRPM8, TRPV6, P2RX7, TRPV1, TRPV2, TRPM2
Column: thnov15p0521.nxml-Table_4-Target

Paper: PMC11671388
